Gene lists read by software from the paper's tables and supplementary files (Rummagene). Names were converted to human gene symbols, whatever the organism studied; row order is not kept.

Genes (18): FGFR3 PIK3CA KIT ESR1 KRAS ERBB2 ERBB3 EGFR BRCA2 PDGFRA BRAF NOTCH1 TP53 SMAD4 BRCA1 ALK MET MAP2K2
Column: or-46-06-08205.nxml--Unnamed_0
Caption: PC-B-142CA and PC-B-148CA cells in comparison to those in the MDA-MB-231 and MCF-7 cells (**Table II**)  The drug-targeted gene alterations in the breast cancer cell linesGeneALKPIK3CAFGFR3PDGFRAKITEGFRBRAFKRASERBB2ERBB3ESR1MAP2K2METNOTCH1SMAD4BRCA1BRCA2TP53

Paper: PMC8548790
